Paper: PMC13545300
Source: Rummagene, which extracts columns of genes from supplementary tables. Genes are given as human symbols even where the study used another organism, and not in the table's order.

Column: mmc5.xlsx-lacate_genes-ACADL
Genes (513): ELF4, PPRC1, COX8A, GCLC, GRN, IBA57, HMGA1, GADD45G, MFSD1, MPZL3, SACS, SLC25A19, BTNL8, LDHA, FKBP5, ZNF281, GPAT3, LRP12, CLIC4, NDUFAF4, MT-CO2, HTT, GNPTAB, PDLIM3, KIF23, PET117, TCIRG1, CYP1B1, FLNA, NDUFS2, IGFBP2, VSX1, EPHX2, IGF2BP3, ABCC2, ZNF219, NDUFAF3, SLC7A7, XK, SOWAHD, RXYLT1, VPS13A, NDUFS4, CXCL13, KCNB1, EDN1, DCBLD1, DAG1, NFYB, NDUFAF5, ALDH4A1, FOSL1, SIAH1, NDUFV1, GLYCTK, GSPT1, FMO5, ACAD9, CLDN2, ODAPH, OTOF, SLC16A1, CD46, DNAJB5, TENM2, NTN4, CCM2, OR11A1, ADGRG1, JAK2, RHAG, CDYL, GFM1, TOB2, CCDC172, EPHB2, GPR161, ITPRIP, MT-CO1, POMT2, EMP2, AKR1D1, MYH9, ALDOA, LRP10, ASB13, HSPB3, HINT3, ADAM23, BAZ1A, CD36, SLC31A1, GAA, DOCK6, SLC16A8, NDUFB3, RPP25L, LGALS1, NARS2, TMT1A, LIPA, NT5E, SPP1, TIMM50, MAFF, EMB, SUSD3, PIEZO1, PLIN2, NDUFA10, CAV3, KCNN4, NPC1, SPINT3, TMEM82, IRAK1, TRIP10, ARL4D, COX11, SLC39A6, MTHFD1L, CHEK2, RPS14, VCAN, GLRX5, ZBTB24, UQCRFS1, MINDY1, GATA2, HACE1, IGFBP1, AFDN, NDUFAF1, TUG1, NDUFAF8, PIP4K2C, PYGO2, FARS2, TIGD5, DACH1, PDE2A, KRT86, JPH2, TMEM160, CBLIF, FOSB, PIM3, SCO2, H3C12, SH3PXD2B, CRYBG2, KIFC3, RRM2B, PNPT1, NDUFB11, PCTP, VXN, KY, MYH14, COX10, PITRM1, CLN5, EBI3, CRPPA, TRAF3IP2, CXCR3, NDUFB10, OBSCN, FOXRED1, TPP1, PNPLA2, SLC19A1, RNF43, CPT2, ECHS1, LYRM9, TET2, ZBTB16, NDUFA12, RHEBL1, COX20, PDE6G, CISD1, SUCLA2, RHCE, NDUFB4, PMEPA1, ZNFX1, LYST, MAP3K13, INPP5K, CEBPZOS, FKRP, SMARCC1, PDHA1, GSDME, MDH2, TSC22D3, PDE4DIP, CDH2, MRPS34, B4GALT4, TLR2, RAD51D, RMND1, ATPAF2, SLC25A13, LIF, PRR15L, SLC25A4, ATP2A2, MAFK, ITGAV, NDUFB9, PLAUR, SUCLG1, FLI1, P2RY6, VPS37D, DDX60, IER3, MT-ND6, SLC23A3, PDK4, RDH16, PPP1R3B, SH2B3, TENT5A, MT-CO3, UBALD1, KLF11, LYRM4, CXCL1, NDUFS8, NDUFAF2, ATP5PO, PFKP, LAMB3, SMTN, KRT8, MLIP, MT-ND5, PEBP1, LARGE1, FSTL3, OPA1, TOMM7, TOP2A, MTFMT, MT-ND1, MARS1, ACADM, GPR88, RDH10, SVIL, ITGA5, AHR, VEGFB, TRRAP, ECI1, BDKRB2, TMEM44, LAMA5, BMF, SLC41A3, FOXB1, ETNK2, DNM1L, AMTN, SLC39A5, CLPB, SLC16A7, COL4A1, CDAN1, MAFB, GGN, LDHB, SKIL, HPDL, HSD17B10, ATP5MJ, HBB, SGMS2, LCAT, PLEC, MYO1D, HES4, PLEKHO1, NFIB, MMP7, FADD, FAM222B, LRPPRC, SNX27, PFKM, LYRM7, NDUFS7, CALR, FLNB, DARS2, NUBPL, NUDT8, PPP1R16A, HSPG2, SPOCD1, ADH1B, MT-ND3, DGKA, AMY2B, ZFP91, CCAR2, PIGA, ATF3, IRF1, GARS1, WDTC1, CABP5, WARS1, ITGA10, KCTD21, ALK, NES, HLA-DRB1, KCNJ8, HHAT, MT-ATP6, PEX2, RPS3, ANGPT1, TAPBP, MT-ND2, NDUFV2, FRAT1, CIDEC, FAM13A, NDUFA6, COX6B1, POMT1, NDUFS3, COQ8A, ITGA3, GFM2, SLIT3, OCRL, EXT1, LHFPL2, CITED2, B4GAT1, COX14, SLC4A1, BACE2, SPTAN1, SLC39A8, NT5M, ACACB, PDLIM7, RUNX1, SLC5A8, IER5L, CFH, S100A8, LPIN1, NUDT16, RBM26, IL11, COX4I1, LY6D, IL1B, FPGT, ITGB3, PIK3CG, SLC5A12, CEACAM20, USB1, FUT8, UQCC2, GPM6B, ANGPTL4, KIAA0040, TPK1, HMGA2, MAOA, UNC13D, SLC12A6, ITGA2, ABCG8, PLA2G6, CFI, TIMMDC1, CFL1, SORBS1, EPS8L3, LIPH, TNC, PET100, DDIT4, LY6G6D, B3GALNT2, EREG, TP53BP1, STAT4, SLC13A3, TAPBPL, FAT1, COXFA4, KRTAP5-2, NDUFA8, POMK, FOXA1, SLC2A1, DYNC1LI2, IL6, TRMT10C, PACSIN2, PHLDA1, NDUFS6, HMOX1, CTSD, FKTN, MT-ND4, KAT14, SAT1, KLF1, ADAM19, HTRA2, OSCAR, TP53, RARS2, COA8, ANKLE2, PCOLCE, PLAC8, JUND, VPS37B, RRH, MTHFD1, SLC20A1, NDUFA1, MPL, TGFB2, NAXE, DOT1L, KLF2, CSF1R, STIM1, FMO3, DHFR, PDHX, NSUN2, POMGNT1, PHOX2B, ITGB5, COXFA4L3, RB1, LMO1, NDUFB8, ITPR3, MVK, RHD, CYP1A1, MPV17, NDUFA11, FBLL1, DCN, ADH1C, IL15RA, SLC5A3, LPXN, NDUFS1, AKAP12, NFU1, SMIM3, KIAA0408, LIN28B, SPATS2L, TRAPPC12, MYC, SERPINA2, SRPX2, DNAJC5, UQCC3, RASA1, AIFM1, USP43, TNFRSF21, PPP1R3C, LONP1, POMGNT2, KIAA0930, MYCN, SURF1, GATA1, TXN2, HMGCS2, SIL1, GNRH1, MOXD1, DUSP5, DORIP1, CDCP1, CYP4B1, TLN2, CEBPB, TMEM126B, CACNB3, MECP2, DEPP1, NADK2, TNFAIP8, ITGB1, SLC16A3, NNAT, TP53I3
